Paper: PMC10358252
Source: Rummagene, which extracts columns of genes from supplementary tables. Genes are given as human symbols even where the study used another organism, and not in the table's order.

Column: CAM4-12-14833-s001.xlsx-Sheet_2-Supply_Table_2
Caption: paracancer tissue from two of these patients. The clinical parameters were displayed in Table **S1**  Table S1  Click here for additional data file
Genes (7): GAPDH IGFBP1 IGFBP2 IGFBP3 IGFBP4 IGFBP5 IGFBP6

Column: CAM4-12-14833-s001.xlsx-Sheet_4-Supply_Table_4; CAM4-12-14833-s001.xlsx-Sheet_5-Supply_Table_5; CAM4-12-14833-s001.xlsx-Sheet_6-Supply_Table_6; CAM4-12-14833-s001.xlsx-Sheet_7-Supply_Table_7
Caption: paracancer tissue from two of these patients. The clinical parameters were displayed in Table **S1**  Table S1  Click here for additional data file
Genes (6): IGFBP1 IGFBP2 IGFBP3 IGFBP4 IGFBP5 IGFBP6
